Gene lists read by software from the paper's tables and supplementary files (Rummagene). Names were converted to human gene symbols, whatever the organism studied; row order is not kept.

Genes (24): GRB10, TUB, DVL2, CCDC68, FTO, CLRN2, NID2, SPTBN1, ILDR1, ARID5B, FARP1, GNAO1, KCTD10, EYA4, CTBP2, PHLDB1, PTK2, ARHGEF28, LMO7, BAIAP2L2, TRIOBP, SYNJ2, ANKRD24, ABLIM3
Column: research.0178.f1.docx-0-Locus_gene
Caption: Figs. S1 to S7Tables S1 to S9  Click here for additional data file

Paper: PMC10298215
